Paper: PMC12748969 (part 2 of 3)
Source: Rummagene, which extracts columns of genes from supplementary tables. Genes are given as human symbols even where the study used another organism, and not in the table's order.

Column: 41467_2025_66726_MOESM7_ESM.xlsx-S7a-Unnamed_8
Genes (1537): EFCAB14 FGF22 IP6K3 TMEM120A GCNT1 BNC2 NIT1 H3-4 ZNF140 SACK1B AK3 UBE2R2 KRT80 UNK SERPINA1 ATG16L1 DHX8 ANKRD40CL ECI1 ZNF44 CEP135 KCNK6 CASP4 TNFRSF12A PANK4 TBC1D30 GIPC1 ID4 PLA1A TSC2 KLRC2 PISD MAPK13 ZNF567 TDRD5 GDA NR2F6 ITGB2 RASGEF1B WWP1 ANXA3 GRK4 SLC38A9 GPT2 KLF10 ERBB2 MAMSTR CCDC191 OLR1 PLXNB2 CETN3 IFRD1 BLVRB MCM8 MCAT PGS1 SYT17 RNF157 XPO7 TMEM184A TIMM13 TIPARP PHGR1 EMP1 PGR CRIP2 NDST1 PRKCD CLDND1 LARGE2 EIF3A DCAF10 VPS11 EEA1 CCDC146 ZG16B MYOF AANAT DGAT1 PPP1R12C EVI5 COPS7B CIMAP1A IGFBP2 ZNF599 PATJ SUGP1 SLC26A1 CCDC74B SERPINA6 ALDH3A1 S100A10 PGPEP1 TMEM144 CLPSL1 FOXS1 ECSIT FBXL16 PRUNE1 HEBP2 MIB2 AKAP1 CAVIN2 USP2 SLC4A7 WWC2 PTPN13 TBKBP1 GCOM1 PPRC1 MGP PDE6B KCNH8 URB1 OLFML2A FTCDNL1 DKKL1 ZNF441 HOXB7 AHNAK CIPC SPPL2A CELSR1 CARD10 TFF1 ZFAND4 MNT AZI2 TNS3 ATG4D TAS1R3 HSPB8 ZNF592 ADGRF1 PRDM10 MYBPC2 ARFGEF2 MICOS10 SPIB VPS35 NAT8 ABHD16B ZNF644 RAP2A C1QTNF3 UPK3B DCBLD1 RAVER1 CCN2 PPL CHDH ATF1 BMS1 DOK2 FAM227B SEC14L1 MAN2C1 KRTAP3-1 KRT73 IQCE CNDP2 SPRY2 COL9A2 TRIM47 SYT12 BMF STX19 TRIM38 SRI TIGD1 ZNG1E USP40 LGI1 PFDN2 LY6E HCN2 TRPM7 ZGPAT ZNF436 PLAT ZFP28 KCNA2 ENKUR BTG4 ALS2CL KLF6 FABP3 KRT18 CD9 SHMT1 RERG VPS9D1 ECH1 PRSS37 UNC13D EDN1 BOP1 BSG FOXK1 USP36 SRCAP SNCG TES SLIT3 PLA2G6 CRYAA ABCA3 RIGI DNAI4 D2HGDH TXNIP RFX2 DDO TNC HUWE1 GRHL3 ART4 SCRIB HAGH MAP6D1 ENAH CDC14A LRRC10B STS NRAP ZNF3 HOXC10 BRI3BP RPGRIP1L TMPRSS13 HES3 ADARB1 TTC3 RNF19A POU2F3 ACBD5 EPC2 SSR3 HMGXB3 TBX2 LRATD2 BCAP29 ZNG1A PGLYRP2 MICOS10-NBL1 ETNK2 UBQLN4 ITPK1 RNF144B CYB561D2 SP1 LONRF2 DUSP6 LMCD1 SLC25A30 NAB2 BCL6 TNS2 TSNAXIP1 TLN2 SETD6 MMRN2 ZNF281 MSMB SLC17A9 ULK4 DIAPH3 COQ2 ABCB8 DOP1A NEK6 ELOVL2 GPR153 TRAPPC3 ERRFI1 PRDX6 LAMC1 P4HA2 NDUFC1 SLFN5 SH3BGR MPST C1QTNF6 HMBOX1 SLITRK4 NBN SYNE4 EMC8 CDK5 SEC31A HAUS8 RDM1 SEMA3C LDB1 VCAN ARHGAP35 TRMT1L MISP ZNF787 PTMA TNRC18 FBXO34 FCGBP LPCAT3 ABCC11 ABCC5 ARL14 PRPS1 TMEM147 ZBTB47 SPTBN5 PLEC PDZK1 CHPT1 TP53I11 GAL3ST2 KLK13 MLXIPL ANKRD40 PLEKHG3 SLC25A24 MIEF2 ZNF491 DNAL4 H4C2 LARP4 FBLN1 KDM4B BNC1 SLC25A42 CENPT RDX SMPD3 BHLHE40 NRG4 CHMP4B NEGR1 IL17RB PMM2 SLC43A2 GAA STAT5B LARS2 NUTF2 LRWD1 FLCN CMPK1 SF3B2 ACER2 ENTPD8 LRTOMT SLC10A3 SFMBT1 VWA3B DCUN1D3 CEBPE LRRC52 LPAR1 NAIP DDIT4 CABLES2 TPD52L2 SYDE2 ICOSLG ADCY10 TMEM150A E2F8 YY1AP1 NIPSNAP2 LAMB3 CYP51A1 FBP1 UNC93A DACT2 SYNDIG1 TMEM61 ZKSCAN2 GADD45GIP1 EEF2KMT MARVELD2 PNPLA2 MPC2 ZBTB41 FAT2 GSK3A COL14A1 NUBP2 UBE2F CITED2 BCAS1 OR2F2 COL12A1 GCLM HOGA1 PHF13 DDAH2 SLC25A36 ARID3A SLC37A3 ANXA2 FAM3B SPON1 GNPNAT1 RHOD PGAP3 RGL2 MAP3K8 UGT2B17 CDCA3 PTK6 BBOF1 UBE2D1 KLRC3 STARD8 CLTB NOC4L SIPA1L3 GABARAP PHACTR1 VPS37D WFDC2 TRIM2 KLF15 LYPLAL1 CIB4 PALMD SCNM1 RPRM ANKRD30BL PEMT GDPD1 EPS8L1 STAU1 CLUH PARVA LPIN2 APPL1 CAPN8 GLI3 SYT8 SERBP1 PCM1 SAMD9 CANT1 ID1 SCAMP4 PA2G4 ST3GAL2 MAP3K12 SIDT2 PNKD MIEN1 ACKR2 CLCF1 LOXL4 FTO KRTAP2-2 MAD2L1BP INTS5 COX7C TRAF7 CDH1 CD46 TECPR1 TINF2 KAT2A GOLGA4 CIC KRTAP1-5 TPM3 UCKL1 KBTBD6 EQTN GATB CCDC34 TMEM140 PLEKHA1 MSMO1 PCBD2 PBLD TOR2A ALDH3A2 B4GALT5 FUT8 NCOA4 TARBP2 IER3 GGA1 TMEM37 CAPN2 SNAI1 PEDS1 TMPRSS4 AAMP PARL ZNF22 PIP ZNF823 CDH18 CCDC33 HES4 SLC7A6 KCNQ5 THBS1 ZNG1B NYX EXD3 MPC1 ACVR1C STRBP APBA2 BAZ2B GEMIN7 CDCA7 MYOG ANKRD12 TRMT2A MXRA5 EPN3 ZSWIM6 KEAP1 MIDEAS KCNC4 INTS9 DAP3 RPS6KL1 MB BICD2 UGT2B15 OTUD1 ERN1 DUSP23 ZSCAN22 UTP3 ZCCHC7 NFKBIA GSTZ1 TMT1B CHRNE SF3A2 PRR35 ZNF335 ACP6 PHF12 WTIP DHFR2 GTF2F1 FUNDC1 APLF BAIAP2L1 PIKFYVE METRNL MCF2L HOXA7 NOMO2 ZNF669 LTBP3 FOXN1 LRFN3 CYTH3 SYNJ2 KLHDC8A CTBP2 MS4A15 ARRDC1 MFSD12 ANTKMT WDR87 CLDN25 RAD23B YPEL2 B3GNT6 MTG1 GLCCI1 NRCAM MYL6 EIF4B MACC1 ZNF146 FAM25A GPR108 NR1I3 RBL2 OR5AP2 KCTD15 SKIL SMG7 ZBTB7A VEPH1 EHBP1L1 NDUFV2 GCN1 PLAC1 TMEM143 CAPN15 PGAP4 EEIG1 CERS1 MIER1 GDF1 SLC6A13 SLC29A1 CPM ME3 TMSB4X ANAPC13 WDR62 TRIP10 LRRC15 EPS8L2 C1QL1 ACSF3 TTC39C USP31 DRC10 EPHB2 ZNF552 RPL29 SPSB3 CRTC2 ZNF749 KLHDC7A FUT4 PRSS27 ZNF474 CLN8 BCAM TIMCC CP ZNRF1 ZNF581 CISD3 CPXM1 THAP8 MT2A STPG1 AKNA TRPC4AP SLC6A12 ARPC1B NTAN1 VPS33A PIGP TNNI2 SNX14 TYMP IFT81 ADAT3 CTDSP1 TPM1 DDAH1 TXNRD1 RBP5 AGR3 PHF23 FGF19 EHD4 CEP63 PPP1R14A SUSD2 FFAR4 ZC2HC1C CMTM2 FBXO48 ENG CCL28 HOXB5 NOMO3 SPATA13 CSTB KCTD20 AHNAK2 SLC34A2 CD55 METAP1D LCA5L ABHD11 ZNF366 ETFDH DTD2 AGR2 SLC35F6 QTRT2 TPRA1 PPT1 GNAS RSPH14 ZBED1 SGK3 DHRSX ARL3 NSUN3 LCN12 ABAT ZNF629 NCMAP LPIN1 TUBA1A APOA1 CABIN1 CHST15 DDX51 NNT ZNF302 GPRIN1 KCNIP4 NPRL2 CATSPER3 TP53I3 TEX19 CYB561 SPIRE2 TBC1D26 SULT1A2 ZBTB40 MAP2K7 SLCO4A1 VWA2 UPF1 G0S2 PPP4R1 RANBP1 IKZF2 CRPPA NECAB3 PWWP2B FGF9 EYA4 EBAG9 CLASP2 PKP2 ZNF280D CDS1 CLEC16A LITAF CELF1 EVI2A IGFN1 ZBBX TPBG KCNJ5 PDZD4 CCDC88C XYLB TSR3 NOTUM KRTAP4-8 CKB ZBTB48 FAHD1 RAD54L AIFM2 ZNF443 IL27 MXD3 TRMT6 MED13L DBR1 PMAIP1 TEAD2 NWD1 RASA3 PLIN5 GAS2L1 CRKL RPS20 HOMER2 USP42 BCL3 ASS1 TUBA8 NRARP HPN RHOC LAMTOR2 GAPDH MS4A8 EMC10 NMT1 MED4 RHOV CPT1B RARRES2 INTS10 POLRMT NAALADL2 ZNF786 ARFRP1 SCAF1 UBE2I JDP2 ORMDL3 KLF9 ZSCAN31 KLRF2 MOB2 PLEKHH1 FKBP14 CES2 ANKRD2 CAPN9 EXO5 KLF13 RPLP2 SLC7A5 UBE3D MAF1 PLEKHJ1 MTDH PRKAG2 CCNO MICAL2 GYPC RAB26 EDN2 ADAMTSL5 TCFL5 BFSP1 PLCB1 GNPTG GNMT ALDH3B2 ESRP2 ITPR1 SUPT3H JAZF1 SLC44A1 BTBD17 HSD11B1L HERC5 CADPS2 ZFYVE28 CILP IL19 ST8SIA4 TUBB2B TBXA2R PLEKHH3 UBP1 TYW2 SGMS2 GAL3ST3 ALDH3B1 PLD1 INPP5A ZNF621 MYL6B SGO1 USP5 BTBD18 TTC33 MTMR4 HDAC7 LMX1B RTKN TINAGL1 RABL6 NOXA1 PKP1 MLPH SKA1 MALL ATP1A1 THYN1 GPRC5C SLC9A8 ZNF37A ST6GALNAC2 TACSTD2 CALM2 TGFA NUDT3 HEATR6 PPP1R13L TASOR2 ESD PLS1 PNRC2 IQCN CCDC159 RRAS RAPGEF3 HAVCR2 SFXN2 TMBIM6 RGS10 PCDH1 ZNF799 AFAP1 CAPS SRD5A3 SSPN LDB3 MIOS ELP3 TLE1 RHOF NMRAL1 SLC4A2 TJP3 ASB1 FMN1 NPAS4 AKAP8 RAB40C LYSMD1 CSRNP2 ADAMTS8 TPRG1 DTWD1 NEFH FBXL3 E2F2 TRIAP1 SNX9 PTPRF AARS2 ARHGEF37 E4F1 MOB1A ZNF513 ROBO1 SCP2 ARHGAP23 TMEM121B KRTAP10-4 SH2B3 TAX1BP1 DMRT2 GBP5 PCYT2 RALGAPA2 ITGB6 CDH2 TCF7L1 ZFAT NRDE2 INPP5F HIVEP2 PDE7A RPL18A GNB4 KRT8 SIK1 DERL1 RIPK4 NEDD9 MDM2 GPR83 NUAK1 BCR KCTD6 HOXB4 OVOL2 MYLIP RDH13 KBTBD4 HMOX2 FADD B3GNT3 CDK17 PPP4C CCL15 RALGPS2 PABPC1 ZNF341 CLSTN3 HSD17B4 ERI3 CSRP3 H1-10 CASTOR1 ZNG1F GTF2IRD1 ISYNA1 QSOX1 ELF3 TRAPPC2L HSPB1 CLPSL2 TBC1D1 COX4I1 LSM14A AQP5 KCTD18 SIAH2 CTDP1 ANGPTL4 MAST2 ZNF133 ATP13A2 IL15 PERP SLC25A10 SPTBN4 CD82 SLC46A2 SRSF3 SLC25A25 SULT2B1 MRPS26 BTBD19 FBXO4 BRD3 TBX6 SIRT5 PXK NRP2 TPD52L1 ABCA12 OR13C2 DDX47 TMEM205 MRPL24 AGPS ORC6 PDCL3 LETM1 RGL3 SYT5 LYRM9 IVL KCNF1 DNAJC5B MYO18A CYB5D1 MANEAL JAK1 HR RFESD FREM2 ARRB1 IL1R2 HES1 STK25 NAT14 CRTC1 TMED4 POMT2 TFAP2C DECR1 CTSD TCIRG1 PARP4 ARFGEF3 PDCD10 ANKRD1 TNFSF15 SFN CLDN4 YIPF1 RTF2 CCDC57 PDF DDX23 CIAO2B LASP1 KLHL21 HES2 FAM25G GAMT MID1 TCAP KCNJ1 H3-3A RNH1 GGT1 CDK12 DCUN1D5 CALCOCO1 DHCR24 NOAZFP ALDH18A1 NT5C2 STX4 SPATA2 SPNS1 SLC49A3 CPEB3 ADK CSDE1 PRCC TIAM2 PXT1 GPT ROBO3 KLC1 REEP4 KCTD11 OLIG1 RALY TMEM11 ANXA11 ZBTB7B PLS3 VPS37C IL20 ITGB8 DCLK2 ESPN NTHL1 SLC25A1 KIF21A RBMS3 STRADB IFT20 NHLRC4 BATF POLI PSEN2 DHRS3 MYEOV SH3RF2 RANBP10 MLLT6 ELANE NDC1 WNK1 NAP1L4 DCAF6 LAMA5 MEF2A HUS1 TMEM215 ENO1 OLFML3 NOP14 NBR1 BICC1 GSTP1 CCN5 NUCB1 GAS6 TNNC1 CATIP CDK18 CYFIP2 FKBP4 CYP2R1 NAA38 PTTG1IP ST8SIA6 FRRS1 LCN8 GNB1L B3GALT4 RGS8 MAT2A PRR18 DDX3X ZNF251 CYP1B1 ANXA6 PXMP4 ATP10A CHD9 MAPK9 MPHOSPH10 MINDY1 HSF1 NUMA1 PEDS1-UBE2V1 PNMT AMZ1 WDR26 GSPT1 MYOT PDLIM1 SWT1 KRT13 TAGLN2 PLEKHA2 LDLRAD3 MAFA CKS1B PIM3 PERM1 NAA15 NRP1 ACOT9 CAPN10 LRRC17 MCEE MUC2 SCNN1A FAM81A KRT23 PDCD6IP ZMAT3 BLNK SCGB2A1 MAU2 ZBTB37 CXXC5 SPC24 TNFAIP1 SLC47A2 ARFGEF1 STKLD1 KAT6B LOX OBP2B ASB13 AAK1 KRTAP4-7 PMEPA1 GYPA MYB BOC CA12 WARS1 ADHFE1 LMBR1 CAP2 CCNP KMT2D FAM20C PRR15L ALPP SEH1L AP2M1 AHDC1 PPM1M AKR1D1 CLDN16 TTC4 SUMO3 PIPOX GUCA2A FBXL19 RBBP7 SLC45A4 HYCC1 LRRC31 GALNT7 SHC1 PADI3 LUC7L IKBKG ALKBH4 SYNGR4 P2RX7 SDK2 PLEKHD1 ZNF565 SERTAD2 KALRN VPS26C MFSD2A TPPP RPL12 ACTN1 VPS13D IL24 RARA PTPRO MAT1A SRMS LATS1 RFX4 PLCE1 CASP7 DSN1 DIP2C FGF18 AGPAT2 WDR25 DOK7 LTBR FLNA GGT6 USPL1 MYZAP RBBP8NL ZC3H15 GBE1 FEM1A HNRNPH3 ITSN2 BIRC5 PCYT1A WDR89 DNMBP PTP4A2 LRSAM1 SLC25A45 EIF2B5 JUND ARHGAP45 GREB1 ABCG1 NOMO1 LRRC58 NRIP1 CHURC1 MFGE8 NPR3 HSD17B1 KLHL33 KCNK15 MALSU1 TSPAN14 CGN RHOBTB3 GCHFR MTHFD1L CDCA7L ZIC2 ANXA9 CXCL17 CRYGC CENPV CLP1 MYO9B AMOTL2 MEOX1 QPRT SCGB1D2 BANP PKM MIGA1 MS4A7 PPM1J COLEC12 KRTAP2-1 NEURL3 FUT3 SULT1C2 SURF4 NOTCH1 RCOR3 ZNF579 ZMYND11 UBE2O SCD ZNF641 BCAP31 HHIP SERPINI1 SLC22A5 MUC1 TANK SGCA MYO10 SLC11A2 CCND1 RAB5C WNT10A CYP1A1 MCTS2 BOLA1 RGPD6 ALPI LCN2 PRL APRT LRP6 B3GALNT2 GPR137 RPL8 SHTN1 TLL2 PLEKHA8 ZNF571 LHX4 FZD5 ENGASE DNAJA2 SLC39A10 DSTN NADSYN1 SNX19 POLR1G RASEF TIGD6 CHURC1-FNTB TULP2 FAM25C ARID5A GPKOW ZNF276 WIPI1 GPR39 PHACTR4 DAPK2 GTPBP2 OPHN1 LYRM1 EPCAM RANBP17 NR4A3 PTGR1 POGK TRIM14 SHARPIN CST6 LRG1 PORCN STXBP2 IPPK SLC33A2 ANKS6 SPATA2L GUCA2B PTGDS FSTL3 GASK1A ENTPD5 NCALD C5AR2 YRDC YDJC CAND1 PUM1 IFRD2 ARHGEF38 CBLC NCCRP1 ATP8B2 GATC ZNF485 ACAD8 GRINA LOC728392 EIF4E2 ZNF346 RAPGEF5 CACHD1 NECTIN2 OCA2 TPCN1 MUC5B KANK2 KRT4 PI16 TTC39B RND3 MCRIP2 NIPAL3 CFD EEF2K TOMM40 ZNF185 SLPI DCAKD PTGR2 THNSL1 FBXW11 TNFRSF18 RNF223 CUEDC1 AP3M1 GSE1 GALNS SNTB1 STC2 ZNF583 RSPH4A MT1B NDUFS3 FKBP10 JPH2 ADGRG1 GSN ANXA1 NBPF1 RGS4 TST TFE3 RAB18 WDR59 ARHGAP40 CYP2B6 PRSS22 EHD1 PRKACA QSOX2 SSTR2 VIPR1 MAGEA11 SLC7A1 SACK1E RNF224 TMEM178A CPA4 TP53INP2 TBCA AOC3 GARIN5A LZTS3 CFAP45 NUDT14 RBM6 RANGAP1 FUNDC2 TSSC4 SEMA3B PPP2R1A IL6ST KRTAP4-9 S100A11 MN1 TBL1XR1 GCNT2 TRAK2 TJP1 GSC2 IER5L NFKB1 PKD2L2 ZBTB5 ZNF605 AFF1 TMEM186 ABCD1 ARHGAP32 BAD CKS2 KCNE3 HBA2 VNN2 GPSM1 KRTAP3-2 NT5DC3 ZNF532 SETD2 TLR6 HSPB9 LHCGR TDRD9 NXNL2 MTSS2 CNOT11 ZNF598 LRRC8B GRHL1 ARHGEF19

Column: 41467_2025_66726_MOESM7_ESM.xlsx-S7d_Full_media-Unnamed_3
Genes (604): CCDC200 SACM1L METTL26 H4C8 HES7 SV2A DRC4 ESRP2 ALOXE3 PHACTR3 STC2 CIMIP1 ANKRD11 PKP1 MMP19 TRIM7 ARRDC1 KIFC2 DPP9 NFATC2 AMBRA1 CALCOCO1 GRK6 SMG8 HMGN4 AGPAT3 SLC12A4 N4BP3 FEZF2 SLC45A4 KLHDC4 GAL3ST4 SLURP1 AOPEP CLMB SEPTIN9 CA14 PRR29 ZNF16 TIPE3 TBC1D2 NUAK2 PRPF3 MAN1B1 COX14 BANP CYP27B1 EIF4B NUMA1 FGD5 KRT82 PLCG1 LY6E KIF22 SMARCD2 CACNG4 CAPN9 MBD6 DAB2IP IL17C EXOSC4 NPAS4 CHTOP CD160 SLC33A1 TUFT1 SUPT16H IQSEC1 TRIM45 APCDD1L FIBP HNRNPL FIBCD1 LPO WWOX AIF1L DGAT1 EHD1 RBM38 SHARPIN NELFCD KCTD2 MYO15B SPATC1 NRXN2 C17orf58 PSRC1 CHRM1 PHF2 LY6D CYB561D1 GPR37L1 SOAT2 ESRRG GJA5 IGSF3 GFUS RARG VHL RPS27 ZBTB7B SLC22A11 PIK3C2B THEM6 AQP6 ZBP1 EPX BCAR3 CIZ1 PSMD4 SUPT4H1 CACNB3 IST1 TNS2 GOLT1A HDC WNK2 RGS14 PER1 ZNF839 TAF1C PLEC ATP1A1 MARK2 CIART ZNF687 TSNARE1 CYBA RRBP1 OSBPL7 TRIM14 MAPK6 SPATA2 AMBP PIEZO1 RABEPK MTSS1 PCK1 TFAP2C SYT6 RNF224 HACL1 SYVN1 SLC4A8 PRPH GPAA1 MDP1 ENSA MYNN PRR15L MLPH PTPRG CELSR2 S100A10 BCAR1 TMEM132A MVB12B IGFBP6 PRMT5 FTSJ3 KRT7 CFAP418 TXN DCAF4 MADD CELF3 GBA1 CSF1 DENND3 CYP11B1 SAP30BP TONSL PPCDC ADIPOR1 CTTN RGS9 VPS51 SMIM10L1 NADSYN1 MEF2D WDR73 RECQL5 CD58 RHOC MAPK15 KLF10 NRBP2 TMPRSS13 NOP9 C16orf95 SHC1 ACE TRIB1 SERPINA3 ATP9A SLC33A2 PDE4DIP RSBN1 CASKIN2 NOL11 HSPA6 CRISPLD2 TUBB3 MLLT11 NHP2 ARPC4 CCDC88C SCRIB CACNG1 CLTC SLC26A9 GDPD1 ARC EPPK1 PRMT2IP RMND5B PIP5K1A RASGRF1 CDH4 DEF8 MBTPS1 MUC12 AMZ1 LEO1 SNAI1 ANKS6 CPSF1 SLC25A24 STRADA ZNF831 AHCYL1 LIMD2 CMIP GPI INTS2 ORC4 DNAJC14 GSTM1 MRPS23 KRT8 SNX27 AKAP1 RFX5 GREB1 OXA1L ATP2C2 STARD10 SARS1 KCNG1 DYNC1H1 VPS28 ATG101 S100A2 TXNIP RBSN PAPLN GNAS RBBP8NL MTMR11 TMEM9 OSGIN1 PPM1J STK10 RORC SOCS2 ZHX1 GDPD5 PSMD12 FMC1-LUC7L2 SYT7 PARP10 RALGDS NDUFS7 WWP1 ARL8A PREX1 KRT80 QTGAL CCDC33 MRC2 NDUFV1 APH1A REN SLC12A9 SCAND3 SF3B4 DGKA PDZK1 KRT86 RFC5 PFDN5 SNX8 CYC1 CBS GSN AP4B1 BICD2 CDH15 MRGBP ARAP1 SELENBP1 DERL1 C2CD4D PRELP GPRIN2 SYT12 ICAM2 ABCG1 TTC7B LSM14B PPP1R35 ZNF707 C21orf58 CHI3L1 NUDT17 SERPINH1 NINJ1 LTA4H SACK1A FAM91A1 LHX6 ELAPOR1 SLC39A1 FOXA1 WBP4 MGAT1 SLC45A3 GRIP2 KPNA2 ZHX3 DCAF7 ADORA1 S100A16 RIPOR3 SLC41A1 ZC3H3 CRAT LRATD2 CD79B PPP6R3 PUS10 MRPL24 IFT22 NPEPL1 DBN1 NAPRT YPEL2 NFE2 ADGRD2 TARS2 ITGB2 AGBL5 TACO1 RIPOR1 TEX2 CDC42SE1 APRT CSRP1 UMODL1 SPATA2L RDH16 PUF60 AXIN2 PFN3 THEM4 ARSG TLK2 TMPRSS2 TIA1 LUC7L2 ADAMTSL4 ANG CRTC2 MRPL48 ZNF250 RSRC1 GPT PTTG1IP AGAP3 CARMIL3 PXN RPL8 ECM1 LLGL2 OPRL1 FBXO31 CORO2A PYCR3 CAMK1 LYPD2 THEM5 CSRNP2 IKBKG SLC25A19 ARFGEF2 LRSAM1 DDX23 CCDC90B C2CD2 FCMR CPN2 TGFB3 GALK1 ZNF696 MON1B STX16 AHNAK2 FBXL6 CBFA2T3 TBX2 UBE2V1 RECQL4 SLC25A45 PIP5KL1 FDPS MYL6 TNNI1 SLC25A47 ANXA9 CMBL KRT81 TFF1 GADD45G MDM4 ASS1 TFF2 PRMT6 TOGARAM1 MCL1 SPTBN2 PEX11B EMILIN3 TRAPPC2L CCDC9B MROH6 DBI RBM39 ZNF623 SET BCAS4 RS1 ASIC1 CCNF ARFGAP2 H2AC21 ONECUT1 SLC22A12 TNNT2 SMIM5 MRPS21 COMMD5 TMCC2 PSCA CNTN2 PMEPA1 LYNX1 NAV1 SULF2 AAAS GSE1 TMEM184A NR4A1 C1orf56 ETNK2 GABPB1 SHF SLC25A25 NFASC PTPN21 MYC PITPNC1 TRIM46 SYT15 MARVELD3 TMEM94 COL20A1 POLR3E POLG BPTF CCDC166 CACNG5 SLC39A13 WDR74 ZKSCAN5 PLXDC1 VTCN1 ANKRD35 MINDY1 DUSP22 RAB11A GABPB2 TMEM259 PSMC5 EIF3E KIAA1614 ST3GAL1 ILF2 ZCWPW1 RPS21 PHLDB1 GET1 PPP1R16A CTCFL NDUFS3 LAD1 CALML5 CYB561 LGR6 PEDS1 CHCT1 FAM168A NCOA7 CCDC107 IRF2BPL INAVA ERBB3 FAM178B NDRG1 ZBTB45 EIF1AD PAPOLA ESRP1 SEPTIN4 GRK2 DECR1 FGD3 AGBL2 TRIM33 CGN ITGB4 NIBAN2 KRT18 KCNJ12 FOXH1 C8orf33 PI4KB HSD17B4 TSEN54 CDK18 CHD6 AGO2 PHGDH ZFTRAF1 ZAN FKBP4 DUS2 SCN4A IFRD1 FGD2 RAE1 KCNH6 BAIAP2 TRIM25 CHIT1 SLC27A4 TPD52L2 ZNF7 ADCK5 B4GAT1 LPIN3 SETDB1 AAMP CEBPB FAABTP ZNF462 DSTYK PHLDA3 SYK CTSZ SRSF1 MIDEAS TMPRSS3 GSDMD RGS3 CDH26 FIS1 GLI4 CYB5R1 HAPLN2 CERS2 SLC35E3 DCLRE1B TNFAIP8L2-SCNM1 LINGO4 GNG10 ATAD2 LTBP3 MRPL9 EEF1D OTUB1 ERLN RHPN1 SLC27A2 MTMR4 LYSMD1 PIAS3 ATG2A CUEDC1 METRNL ATP2B2 NBPF15 PSMB4 FBRSL1 TPCN1

Column: 41467_2025_66726_MOESM7_ESM.xlsx-S7d_Full_media-Unnamed_9
Genes (95): OSGIN1 APRT SLC33A2 ACE ANKRD11 SLC39A1 SETDB1 LGR6 TRIB1 LLGL2 LPIN3 CYB561 ATP9A ITGB2 TNNT2 PDZK1 WWP1 TMEM9 UMODL1 CDK18 SPATA2 KRT8 ANXA9 CERS2 C2CD2 ITGB4 ESRP2 PLEC TMPRSS3 KLHDC4 CGN INTS2 ERLN CCDC200 TFAP2C INAVA SYT15 ZNF623 LAD1 CSRP1 CACNG4 CLMB H2AC21 GABPB2 RARG MIDEAS EIF4B SMARCD2 CASKIN2 TMEM94 RNF224 MYO15B GREB1 FBRSL1 TACO1 NFASC CDH26 SMG8 PSCA ATP2C2 NINJ1 RGS3 KRT86 CUEDC1 NR4A1 FTSJ3 SACK1A PREX1 CCDC88C LRATD2 ILF2 SLC4A8 MRC2 ARRDC1 ZBTB7B SPTBN2 PIP5K1A PEDS1 PMEPA1 EPPK1 TFF1 PI4KB BCAR1 CEBPB SLC45A3 HDC TNS2 NAV1 CIART TARS2 IGSF3 UBE2V1 CELSR2 PHF2 STX16

Column: 41467_2025_66726_MOESM7_ESM.xlsx-S7d_Full_media_E2_P4-Unnamed_10
Genes (2192): ARPP19 MTCL1 VASN HAPLN2 NME1 FBXL16 KITLG ECH1 SLC4A2 ANKRD39 ZNF823 CREB3L1 GPBP1 ZBTB10 MYO6 SPIRE2 HPDL SLC39A6 ARRDC1 PA2G4 FIBCD1 PDCL HILPDA PCNX2 SH3TC2 EIF2B5 TRIP13 CCDC9B MISP3 TNFRSF1A RCN1 GP2 PHF2 B3GALNT1 KPNA2 LAMA5 HNRNPD LLGL2 NKIRAS1 VGF HIPK1 RUSC1 NUP42 ATR LITAF VIPR1 MRTFB GADD45GIP1 IFRD1 ADAP1 CPNE5 PREX1 PROX1 CELA2A PLCB4 EPPK1 NR4A1 REXO4 PMVK NMT1 MYL12A MRPS25 SMIM15 B3GNT6 ADAMTS12 TTC7A PLEKHH1 SLC25A25 ADIPOQ TPRN TMEM131L TP53INP1 CORO2A FBXO24 DDB1 LHX4 MTARC1 RIT1 FGF13 GMFB ITGB2 RASSF3 SLC7A2 ZNF587 PSMB7 CHPT1 IL38 TPD52 STARD10 TMEM205 PKP2 EIF4G1 PAPOLA ACKR3 PSMD7 FAM193A THAP3 TRUB2 NEFH ACOXL SBSPON YWHAZ FOXK2 H4C2 HID1 MDM2 SCAF11 DSP SQSTM1 DYNC2I1 MAGI3 TBKBP1 LDB3 UBALD1 AKNA ATXN7L1 KCNK1 NAALADL2 SREBF1 SYT12 RND3 TCF25 ETNK2 FAM13C SLC45A4 UTRN NECTIN1 ABHD2 SNX14 TAF6 CACNG1 TXNDC5 FLOT1 MYO5C SORBS2 SERPINB6 ERBB3 GSPT1 TASOR2 RANBP9 SLC5A6 CLDN9 AFAP1L2 RXRA PMEPA1 CDKN1A NKAIN1 MTMR1 MCF2L PGS1 APOC3 MAFA STX3 S100A10 COMMD7 ZNF222 CMYA5 CASD1 TNFSF15 PLPP2 INTS5 GRHL1 PATJ HBP1 TRH MB PIK3C2B ME1 SLC12A4 GRHL2 SLCO4A1 PTPN14 ITGB5 MT2A VASP PTPRN2 FBP1 ZBTB43 CHI3L2 KRT7 GCN1 LRIG2 ITGAV STC1 ABCA5 TMEM268 PER2 AHDC1 ZNF34 DPY19L4 LASP1 HEBP2 TDRD1 CLK4 CTBP2 TMOD3 SYTL5 ZDHHC1 LMO7 AOPEP DENR RCAN1 MAP3K5 MAD1L1 CLCC1 PSMD4 ANKDD1B VWA3B CYSRT1 EIF1AD PACSIN3 NADK ZNF839 FIS1 VAMP5 POU5F1 GUSB TUBB2B RILPL1 UBAP2 ZNF367 CRKL TMEM9 MINDY1 SPATS2L WBP4 CAPN9 PRUNE2 TARS1 COL18A1 CHI3L1 TPRG1 ALAD ROBO1 ZNF302 CASP2 NEDD9 DOP1B LRBA DDAH2 PLCE1 FOSL2 GATA2 CHST6 NQO1 SEC14L2 MAPK9 CTNNB1 ATP10A JUNB CDK5RAP1 ST3GAL1 DVL2 VILL METTL17 PLS1 SP100 H2AJ PLEKHA7 CCND3 MRPL41 SHISA9 COG2 AP3S2 GNPNAT1 DNAJC14 RABEPK KRT37 CFAP206 ICOSLG KYNU ACSL1 GAL3ST2 EIF4A2 C1orf162 VEGFC SMIM10L1 NR2F2 DLX3 AFAP1 UVSSA FURIN SRMS EYA2 TSPAN5 GAS2 MSMB IQSEC1 AP3D1 RPS14 RAP2B CASTOR1 PTK6 PITPNM1 ADAR RNF220 ZNF710 FBRSL1 PRC1 PEBP1 KLF10 SCAF8 STOM ARNT2 LSM14B CEBPB ARHGEF26 KRT19 NMUR2 MYLK F11R FAM53C RACK1 CYP1A1 CSNK1A1 USP3 SLC45A3 ABCC2 VIRMA LDHA SLC35B1 PRR15 CCND1 IL17RC HDAC7 HEXIM2 LTBP3 SLC4A8 CLUH PTPRH DIP2C AHCY DDX59 VAV2 LCP1 DYNC2I2 GRIP2 TRIB1 MAP4K5 FPGS ACAD9 FLII SMAD7 AKR1D1 SLC35D1 CLSTN1 CACYBP COPS7A ISY1-RAB43 SYNGR1 ELK4 CYP3A43 ARSD MCRIP2 CYP51A1 CERKL OSBPL6 SLC61A1 CLDN14 MTUS1 C12orf76 INF2 TOB1 ERN1 DGKZ LSMEM1 ARFGEF2 ARNT EDN1 QTGAL SLC37A1 CFAP46 UQCC4 LMNB1 TDRD9 GPRC5C FBXL6 IGF1R ZNF346 SPATA2L KRTDAP LMNA IL16 SH3BP2 RHOBTB3 PRKAG2 SLC17A9 DPM2 NFASC SOX4 CLDN24 RBM47 SCNN1A PRRT3 BTAF1 ZC3H12A ALG10 RRM2 CARD10 UFSP1 HDC SS18L1 EMP1 DNAJC5B FKBP5 CYC1 ENSA RGS3 PRSS41 CLNK SLC6A19 SHB ZMYM2 PEX2 TRIM47 TIMP2 SLC4A11 TTC39A DNAJC25 ITGB4 RPL32 E2F8 LSM11 CHCHD4 PRPF18 RAB17 PIM1 PCNX4 PLA2G15 VPS37C JUP ZFHX3 MYPN ECE1 SLC16A3 MIOS RFWD3 RHBDF1 ACIN1 CARMIL3 CD58 ANO7 ANXA9 ZFPM1 MTSS2 POMT2 VAC14 IRF2BPL JADE2 GTSF1L ANXA11 NANOS3 PNKD SLC3A1 SLC25A45 CDC14B SKA2 TFAP2A KMT5C B4GALT1 DNAJA2 PPP1R15B CRIP2 ENPP3 MED4 TNS3 RECQL4 KLF6 SGSM2 CCN5 UBL4A HNRNPK RARA CRAMP1 SLC11A2 FAM181A CYRIA CFAP45 TSC1 CCDC88C SUCO CCDC120 SH3RF2 EFCAB14 ASS1 NADSYN1 TRPM2 NR0B2 CMTR2 COG3 GSG1 EML6 SLC9A2 GLUL STAT1 SLC35E1 ADD3 SULT2A1 ATP2A2 CSRNP1 SNX24 TYSND1 IFT122 S100P SAP30BP WWP1 AGPS TMEM87A CTDSP2 UBALD2 XXYLT1 TG UGT2B15 ZNF687 KALRN PPP2R5E OSR2 CELSR2 DAXX AKT1 F13A1 PATZ1 SLC25A19 SPMIP10 ZNF263 SLC35E2B MRPS10 PABPC1L SOX13 ZNRF1 RAB26 TJAP1 PIGP DTX3L RFTN1 NRK PSMB4 NHLRC1 OTOGL TGFBI PKP3 DCBLD1 MBOAT2 RSRP1 ZNF76 MYB RBM43 TRAF5 LOC728743 AFF4 TMBIM6 CAND1 CDK5RAP3 PIERCE1 CALHM2 GCNT2 VTCN1 C2CD3 OPN3 TMC1 WDHD1 N4BP1 DBN1 LPIN1 RNF44 GPSM1 F2 TPBG MICA MAFK TEDC1 GLA ACSS1 LFNG EPC1 FREM2 CAPN11 SFT2D3 SYBU GATA3 PLAAT2 GUCA2A TRIQK SERPINA1 MS4A7 EIF3B ITPRIP TTC7B GRK6 TACSTD2 DCAF10 ATP2C2 BICD2 TLE1 PIK3R2 VPS54 KMO KCNG1 EEF1A2 DUSP2 XPOT MAP2K1 AGR3 EFCAB10 BEGAIN HK1 ELAPOR1 PITPNC1 MTMR11 KLK6 SYTL4 KRT13 CPPED1 EARS2 KLHDC4 DEPTOR MBOAT1 GCLM ELAC1 EPHA1 ZMYND19 PHACTR4 ST3GAL4 ADISSP ATN1 CDK3 KLHDC2 LRSAM1 RAPGEF1 LRP6 ITIH2 PTGES ZNF292 EFHB ARHGEF10L GTF3A GLI4 PDE4DIP RALGDS INSIG1 PSMB5 TRIM16 LUC7L2 SGCA FDPS ZNF444 TNK2 MAPKAP1 ACAD8 DHX40 MECR ECI1 CLDN4 COMTD1 KDM3A NUDT18 MRI1 TMPRSS3 TPM3 WDSUB1 BNC1 SMPDL3A MUC5B CCDC40 VXN PTK2 LGR6 MITF SCGB1D2 AMBP ANXA2 LRRFIP2 AMZ1 ST3GAL2 CCDC86 STMN1 PARD3 TPM4 SPTSSB C14orf180 PRSS27 GCC2 LAD1 CACNA1D SASH1 NUCKS1 SPOP SLC9D1 PLIN5 ERCC1 SLC29A2 EFNA5 SPDEF EDN3 CHD9 ZNF768 KDM6B DIXDC1 PIK3C2G INTS13 AP4B1 C1QTNF6 CHD3 OSGIN1 CCDC174 RGS9 BCAM RNF223 TF CST3 VPS51 SLC2A10 MAP7 NIPSNAP1 NUP85 RDX RUFY1 OSBPL10 SCARB1 SLC27A4 TPD52L1 LPIN3 ADCK5 TMTC2 SPRED2 TCEA2 SLC33A2 FFAR2 DECR1 UBE2Q2 MAML3 ST6GALNAC1 TARP FRAT2 PDK4 ZMIZ1 POU6F1 AQP1 S100A16 CLTB HYPK STS EFHD1 CENPP PKN1 ATP5MG KHNYN FAM3C RAB40C VIM ZMYM5 SUCLA2 ARHGEF2 CACNA1H SYTL2 PRDM4 MARK3 MRM2 MYOF WDR90 ZSWIM6 SLC26A1 HACD3 ATP6V0A4 SPATA2 STC2 CDC42BPG GTPBP8 GTF3C2 GPD1L LARP4 CSRP1 CUEDC1 TMPRSS4 RALB ALDOA TTF2 FBL RADIL SEPTIN6 RHBDD1 RERG DPEP2 OC90 GPATCH1 HGD KLF7 ADAT3 PHOSPHO2 USP2 CNNM3 PLXNB2 MYZAP PRPF31 TYW2 MRPS23 TRAM2 MSL3 DPYS SHC1 FGFBP2 ZBTB25 SPPL2A MT1A CRISPLD2 FAM168A CEP135 CDH5 AHCYL1 RUNX1 BDKRB2 IL17REL ENPP2 HOXC10 CST6 MLPH IARS1 SLC7A8 INAVA DHCR24 GFOD1 TAGLN2 CIAO3 ITPRID2 ZNF44 PABPC1 GRAMD1A DNASE1L2 PYROXD2 SACK1E ATG9B ENPP1 TRAK2 DSG4 PTPA TFF3 THUMPD3 RAPGEFL1 DYNLRB1 TFF1 AMOTL2 OSBPL8 TMPRSS13 TDP2 MTSS1 CCR3 GADD45G CACNG4 GAPDH MIDEAS KIF21A TBC1D31 SPRING1 ARRB1 SUN2 ATF1 STRA6 SDSL WNT9A JARID2 GALNT6 EIF4B KRTAP3-1 MAP1LC3B2 STX16 H3-3B PPP1R14D ABCC5 TGFBR1 SUPT4H1 NADK2 WFDC13 ZNF507 AZIN1 EVI2A PMPCB SDR39U1 MEST SNX13 CBFA2T3 WNT16 DEPP1 EIF2AK2 RANBP2 EPHB3 SNX10 TMEM170A CIPC PKM SHROOM2 ERN2 PLEKHF2 SMARCD2 NEK2 HSD17B13 TDRD5 ITPRIPL2 ACACB UGT1A6 LEO1 TNNT2 CIB1 PLEKHG6 ATXN7L2 SLC7A6 NBL1 MSI2 CRY2 PPARD KRT8 LGALS8 LAMA3 RESF1 TNFRSF10D CLK3 LYPD6B RHOV IKBKG LAMC1 DDX20 ANKRD28 WNT5B AHCYL2 PIP ESYT2 ZG16 VWA3A DTNA SEMA4C RSBN1 UBA5 UEVLD CDC42SE1 ZNF668 ZC3HAV1 YEATS4 SMG8 NEU1 HS3ST5 MYADM FOXJ3 ALDH4A1 SLC25A36 PABPC4L SHCBP1L MECOM HSPA4 IPO4 RAB11A KLHDC8A STK11 ERLN MX2 HSPA5 PLA2G6 PCDH1 CSAD CLIP4 DOK7 NBPF1 CLU ACP5 TRIM45 TMEM184A FLNB TGIF1 AMN1 KCNK6 GRB7 PPP6R3 KIAA0825 CMBL PLEKHS1 CYP1B1 ZFAND2A IGSF9 SLC14A2 HDGF ZNF766 FBXO38 RGS12 PTH1R ZNF782 ID1 ABAT FOXN1 PIWIL4 POLR3C CABLES2 PSRC1 PLOD2 UBE2V1 PPFIBP2 MYC WDR74 PIWIL3 FOXR1 MYO10 LETM1 TBC1D30 DGLUCY TRERF1 CIB3 BCL2L1 LARP1B MTHFR PIWIL1 KMT5A CARD19 EPS8 PSCA DNAJA1 WNT1 TRIM8 PPP6R1 RAD23B ZBTB4 FTSJ3 MED24 ORAI3 ERGIC1 PIK3AP1 EML1 MCCC2 NT5DC3 MRPL42 SNCG BLCAP KPNA7 VEPH1 CYP27A1 ODAD1 CDH1 PIAS3 ALDH3A1 ATP6AP2 CTSV PIK3R3 TUBA3D CAPZA2 KSR1 LRRC58 TUFT1 TMPRSS2 TMEM167B LY6D SEPTIN9 CASP7 CDK12 ADAM8 CAP2 GALNT11 TBC1D22B RBM25 KLRF2 GTF2I STX6 PER1 SRSF3 RAB24 STPG4 IGFBPL1 FBXO31 PBX1 GABPB2 APOA1 HSD17B7 ADCK1 VGLL4 KCNN4 PCBP2 CNKSR1 RABL6 NIPAL2 BCAT2 MRPL24 GNAL RDH16 SIX4 SPNS2 KRT86 HPCAL1 PAPSS2 SH3KBP1 CAMK2G ZNF410 PDCL3 TMEM87B STPG1 IRS1 KRTAP5-11 ANKS6 CDH18 NCOR1 PXN C19orf33 DRAM1 MYL6 CATSPER3 EEIG1 SH3YL1 MAGI1 FBXL18 DBP SH2B1 CFLAR STARD13 LETMD1 CAPNS1 RGS16 FOS RALBP1 TRA2B MAB21L4 ZHX2 PIP5K1A NR4A3 EIF2D NIBAN2 ZDHHC22 CD164 FOXP1 BCAR3 SLC25A42 ANKRD1 INTS1 KAZALD1 PKD2 CDHR3 TCIRG1 CFAP74 ATXN3L PLXND1 C16orf54 SUSD3 ATP6V1G1 BMPR1B MRPL49 CTBP1 RAB27B CCDC12 S100A2 FAM178B L1CAM CA12 PIP5KL1 ZNF165 DET1 ARPC1B KAT6B FUOM GFUS ADORA2B FGD3 RHOH DLG3 CLPSL1 USP8 APELA WSB2 ATG5 OVOL1 PRSS22 ATOSA STRN TNPO3 IMPDH1 DNPEP RNASET2 BCL11B STRADA KIFBP TNRC18 TIMMDC1 MBD6 SCRIB TIFA WDR89 EDEM1 SLC35C1 FOXH1 ZMYND11 IQCK SMG5 PDZK1 AHNAK2 RIIAD1 RRAS CBLC CAPN8 RBBP5 ZG16B MRPS14 CCNI IL24 ZNF799 INPP4B FGD4 OVOL2 KDM4B PPM1H SHISA5 ZFP36L1 PKIB TDRD10 IER5L ACE RARG NR2F6 GUCA2B NPNT DENND3 NHSL1 JAKMIP3 TLE3 ATP1A2 TMSB4X CD46 SOAT1 PRMT5 NIPSNAP2 EEA1 EPHB4 PPIL3 BCL10 C9orf152 IER5 C5 NCK2 ZSCAN2 TINF2 FST THBS1 MYLK3 DCLK2 NPR3 PGCKA1 PAM SSH3 HEY2 ANXA3 PHF10 UMODL1 MACROD1 TRIM56 INTS8 CYP2B6 MAPK15 ZNF335 PKP1 VDAC2 ATP8B2 FMN1 TSEN54 TRIT1 ZBTB42 RHBG BRAT1 PLIN3 ANO1 DNAJC22 ATXN1 FREM1 GMEB2 RNF19A TAF6L ZNF703 PRKAG3 FADS2 TMEM107 BCAN COLEC12 TMEM120A CPEB4 ZKSCAN2 XBP1 LGALS1 KEAP1 ARHGAP1 GPC6 ZNHIT1 MTCL2 GLUD1 KCNA3 ABCA13 VCAN MAN2C1 CORO1C TPD52L2 AAAS BAHCC1 MMP17 FBXW11 ABCC11 OSGIN2 RBBP7 COMMD2 DENND2D KLF9 NFE2L1 CAPN1 MRPL46 HIVEP1 PADI1 ALDH3B2 ESR1 SNRNP40 ALDH7A1 VPS26C ARL14EP LNX2 CBX5 ID3 SHH GIPR ABLIM2 NHERF2 KANK1 PRPS1 ADGRG6 SDR9C7 ATP6V0E1 TCAF1 MED15 ZNF764 SLC20A2 SLC17A5 PUS10 ABHD11 CKS2 KCTD3 HMCN1 HELZ CLIC4 B3GNT3 TNIP1 UBB OLFML2A CCDC177 CDC42EP4 NBN ADIRF TTC21A CPLX2 ANP32E N4BP3 MACC1 ARHGEF6 PFKFB1 PWWP2B DLC1 ATP1A1 MICAL2 CIART UMAD1 CPM SERTAD3 ZNF385A SLC44A2 TMEM63A TGFB3 KIAA1217 GFER DCAF4 SNRNP35 YTHDF1 MICOS10-NBL1 RHOF DNAJA3 RAB4A BRINP2 C4orf46 CLIP1 FDFT1 SUPT16H GCLC BFAR ERRFI1 SGK1 RGL2 NBPF10 PPFIA4 PALM3 PTGFRN IFNAR2 TMCC1 ZNF212 SDC4 ASB2 EBAG9 CBX4 HOMEZ EHD1 COQ8B NACA BICDL1 CP FMO1 MUC1 TRAPPC14 ACTB GASK1B ETV3 EEF1D APH1A SPATC1 NPEPPS FRMD4B GZF1 PIK3R1 TMEM185B H3C8 TAL2 CBLL1 SMS SETDB1 FOXS1 TMED10 CPA6 IRF1 GSN DPP3 KAT5 MRRF LYRM1 ATOX1 SULT2B1 PEDS1 METRN ZNF552 MS4A6E SYT15 FXYD3 MGP SPO11 SLC26A9 CD63 COPS6 PDIA5 TMPRSS11F BNIP5 FUT1 PRKCE CALCOCO1 PRKAB2 C1QTNF9 CYP4F11 CEP126 ATP9A GHRH MYO1B KMT5B ARHGAP35 ELF1 RHPN2 PNPLA7 WDR81 GABRB3 IGF1 BCL6 KCND3 ACBD5 ATXN2 AJUBA HPN KIF16B BCAR1 SYT2 DNMBP TRAPPC9 COX14 ADRM1 CD109 STAT4 PIEZO2 DMAC2L MX1 ATAT1 BICRAL GCNT1 SP2 SNX33 SMURF2 NR1D1 IFT43 CDH26 GPT MLXIP ABCB8 OTUD7B RASEF AGAP3 METTL2A CHLSN SYNPO DDX55 IMPA2 SPOPL DPY19L3 LRRC59 ALDH3B1 MVP NEDD4L HARBI1 GOLGA1 LATS1 KLHDC10 CA14 COX7A2 PAGR1 C5orf24 TPRKB TMED8 TAOK3 ANKRD2 COX7A2L SRGAP1 DNAAF5 MZB1 GPRIN2 ZNF341 IST1 NT5C3A TJP1 PLEKHB2 OTUB2 ROPN1B PPM1B RETREG1 NAV1 KDM2A NDRG1 FUT5 BAIAP2 DCAF13 GSE1 C20orf203 SMARCA5 TACC1 MAT1A PGAP6 ABRACL C8orf76 TTI2 LRFN5 CDS1 ACOT7 DNASE2B NPAS1 ADCY5 MTERF2 RHBDF2 MAMLD1 CA2 PKP4 CYB561 SDC1 WDR93 GRIK4 FSIP1 RBM45 FAM222A KAT8 ANXA6 UBE2H NAV2 LY6E MID1IP1 EIF3E CLMB TXN PPP1R3D VSIG10 SACK1A HNRNPL DDX41 TJP3 TMEM94 NFKB1 LRRC56 HIP1R B3GALT4 ARHGAP39 CYRIB ZNF185 TRMT44 BMP4 ZNF669 DMRT2 THAP1 ZFX PIKFYVE FRS2 AP1B1 IGSF3 RIOK3 ZNF485 RNF224 TMEM11 SPINT3 EPB41L2 UVRAG BASP1 P2RX7 FGD2 TTC16 TBL1X EED USP43 ESRP2 MYORG KAZN KLLN ARHGAP40 SNED1 NDUFS6 ULK3 GIPC1 AFG1L ME3 AHRR P2RY6 TXNIP MEPCE LRRC1 GALNT10 ZNF572 NDST1 GALK1 PERP SYF2 SMARCA4 LDHD PKD1L2 PYM1 PITPNM2 ZNF398 POLD4 NFE2L2 ATP2A3 SLC66A1 IQCE CDC50B FHIP2A CTNND2 HHIPL1 RTN4 ZNF169 DEGS2 MAPK1IP1L RNF14 MBTPS1 ZFAND5 ASIC3 MBNL2 BCL3 DCUN1D5 DHX34 MRFAP1 PLEKHH2 RABGAP1L TMEM229A NFKBIA H2AC15 TEAD1 ADARB1 RAB35 HRK HSH2D MSL2 FOXA1 GREB1 ADAMTSL4 S100A11 PRKCH PPP1R13L DHRS12 KDF1 SMOX GRAMD2B SHTN1 SPHK2 KRT80 SERPIND1 DHX37 TOMM40 RMND5B BFSP1 COX6C PAXX SEMA4B FAIM CBLB TRIM34 ABCB9 LENG1 FAM234B ECSIT UBQLN4 TXNRD1 ANKRD11 MESP1 B4GAT1 POLG2 RASAL1 USP40 SLC22A25 ACSF2 MYLIP FKBP2 GPRC5A SIGLEC5 LIPH ADGRG1 ZBTB45 PDGFB FKBP4 KLC1 KRT24 SEMA3B SYT8 DMPK EPB41L1 SGK3 PRXL2A RAB37 BTG1 SLC6A6 REEP4 MESP2 FNDC3B CITED2 ATAD2 AVPI1 USF2 ALOXE3 PADI3 FOXC1 ATP5MC2 ENDOD1 LPAR1 BRF1 ECT2L SRSF1 LRRC10B CTDSP1 SFXN5 CARMIL1 HMOX2 GINS2 SH3TC1 ZNF148 CCDC47 SEC16A SLC19A2 MDM4 ARID5B SGPL1 MGST2 H2AC21 MADD MCM3AP RAI1 OSBPL2 VDAC1 TMEM177 TIPIN BOLA1 SYDE2 LMAN1L SEL1L FNBP4 PNRC1 TBC1D2 TMEM164 DAP3 RPS6KL1 ADGRF4 GOLM1 KRT15 MRGPRF SLC37A3 DMXL2 SCMH1 TSNAXIP1 SVEP1 AGXT IRF2BP2 MRPL48 IVNS1ABP RNPEPL1 PRMT2IP UNKL PSD4 DDX5 SLC13A2 UBP1 GPER1 NRP1 PTPRE ABCA3 EIF5 HERPUD2 TP53I3 CFAP410 ACSL3 GBA1 SLC10A6 SELENBP1 PCCB FBLN2 MLEC TKTL2 ESRRG ENKUR SRP72 SPAG9 NUP210L LYNX1 PTPN12 NUCB2 CD55 MRPS18A ADAMTS8 SPEG CCN2 CRIP1 PCSK6 EIF2AK3 ZNF3 SLURP1 HSPB8 TAX1BP1 GUK1 BSCL2 COX16 SRI TRAF4 TPCN1 IPPK DDIT4 DDX10 ZNF696 MAPK6 ABCA4 CLEC16A HSPB1 MPP7 SH2D3C MBLAC1 MICALL2 TRIM29 MFSD2B NINJ1 CNNM4 WDR91 ZFP64 TMEM140 PAQR5 ARL2 STX1A TM4SF4 ANG NYNRIN ITPKC FUS RCL1 FOXN4 DNAJC15 PRLHR C17orf58 CD9 BCL9 LRRD1 MCL1 MARCHF10 ABCC1 C6orf141 CDC42EP1 NCOA4 TJP2 ID2 GAMT RASA3 SDCBP PAEP EPN3 SLC25A10 ACP3 NXNL2 TMEM63C AKAP1 CHTOP TP73 TSPAN1 ZNF219 RAB31 GFM1 TSC22D3 IFT88 SHARPIN AGR2 CREB3L4 WDFY4 ISG20 TK2 INIP LAMB2 SLC44A1 CD59 CPNE7 NAB2 PLCD3 ANKRD13A TMEM126A PPP1R14B NANP GLG1 ANK3 NBPF15 PLEC COBLL1 SLC50A1 DOCK6 AKR1C3 TOP6BL SLC9A8 SSH1 GNAS GSTP1 PTMA BRICD5 CCDC170 EFNA1 ABCA1 MYL12B RGS10 SERP1 DNAJC16 PCF11 LIN54 OR4K5 TADA1 INTS3 GPR153 RINT1 NUMA1 NFYC SNAI1 SLC1A5 BATF MAL2 ZNF281 FAM194C SPAG17 E4F1 EVL CGN RAPGEF3 TFAP2C TACO1 RBBP8NL MRPL30 CLN3 DDB2 NAGK GDPD3 TMPRSS6 TRIM46 SH2D6 TRIM55 SPTBN2 RPL27 DHFR2 PPM1J HSP90AB1 RASAL3 FILIP1L LYSMD1 CCNT1 MYO15B VEZF1 ARL8B DMBT1 AMMECR1L EOLA2 HNRNPF ZDHHC4 WNT2B VPS72 PCYT1A USP9X SMIM5 ZDHHC16 PHF19 HDAC11 PIGT LIMCH1 ZNF366 FGD5 SP140L LARP1 NMNAT2 FGFR2 C2CD2 ELF3 MAST2 PTTG1IP ETFA DAPK1 SPARC CCR6 FAM107B RFESD PLAGL1 TFCP2L1 CERS2 PSAPL1 SLC39A1 CCN4 SMIM35 RPSA2 SH3GLB2 LRATD2 USP53 GAPVD1 CTF1 IGFBP6 UBE2R2 STXBP3 CYFIP2 RPL12 PLAC1 VPS28 ZC3H10 POU2F3 SGMS2 TGFBRAP1 KRTAP5-10 LDLRAD1 KLHL30 SLC25A30 NCEH1 BBIP1 ADGRB2 SERPINA3 TUBA1C GOLT1A ART4 PC HES1 IDH2 CCDC200 TECPR1 SPTBN4 MAP3K9 RAB11FIP4 ADCY6 CDK14 AIF1L SLC19A1 SEMA3C RHOD HECTD1 SLC25A24 GIGYF1 RNF130 FSIP2 EGFL8 SKIL ANKRD35 TH POLR3E TSPAN15 TPRA1 PLD1 FAM43A THEM4 PRR15L FOXO3 PPFIA3 OBSL1 ADAMTS3 BIN2 SLC47A1 FOXK1 TM9SF1 ALCAM SLC38A1 EPHB6 ZFAT SNRPE PRSS8 PHLPP2 HDGFL3 TBC1D9 ILF2 DLG5 NAT8 MDH1 PRRC1 RHOC CCNP DHRS7 ADAMTSL5 IL27 WNK2 DDR1 ULK1 PKD2L2 MDC1 ATP2B4 RBL2 MAZ C1orf226 GNA13 COL9A3 CALR3 SACK1B WEE1 KIF23 NEB ONECUT1 LRP10 NFIB IFT25 LBHD1 PRDX5 RMND1 CRAT GALT NUDT9 F7 SOS1 MOB2 CYREN BMS1 RNF181 CCDC125 IL1R1 TRIM27 CALML5 TOB2 ZBTB7B SMAD3 MARCKS ENO1 YPEL2 UTP3 H4C8 PRLR MYOG DUSP6 DSTN AHNAK AP2M1 NFX1 MISP QSOX1 MTMR4 BMF TBCA IFITM10 TBC1D22A PUM2 INTS2 USP7 SLC35D4 DUSP16 EHF F8 RPRD2 TNS1 DHCR7 PTPRF AXDND1 NFATC4 ARSG GAB2 CLIC3 NBEAL2 HPS3 ARVCF UCKL1 BCOR APC ST6GALNAC2 TET3 APRT TBX6 ATP6V0D1 CAPN13
